Paper: PMC10039532 (part 2 of 4)
Gene lists read by software from the paper's tables and supplementary files (Rummagene). Names were converted to human gene symbols, whatever the organism studied; row order is not kept.

Column: 13148_2023_1462_MOESM2_ESM.xlsx-B_DNAm_on_Gene-Unnamed_9
Caption: mucosal DNAm profiles shows a decrease in the proportion of epithelial cells (p < **2**)  Additional file 2. List of UC-specific epithelial DNA methylation signatures and pathways
Genes (1042): IFT140, STK17B, AQP8, MACO1, NHEJ1, NUDC, MICAL2, RBP2, TMEM156, TMEM51, ZNF395, ADPRHL1, NUAK2, LRIG3, ISX, DYNC1LI2, ETV6, SPNS3, MGLL, VIPR1, PPP1R16B, BIK, SHANK2, ARHGEF10, VTCN1, CYTH4, FAAH, KYAT1, ASIC2, KLHL29, MAP4K4, INCA1, MAP3K5, ANGEL2, TRAF3IP3, PAPLN, GRAMD2A, NOS2, CHST15, DEGS2, PACS1, SH2B1, INPP5A, UBAC2, CD7, CD84, NFATC1, SH3YL1, MAML3, SMARCD2, CCN4, TNFAIP8, SPIDR, SPINT1, ACSL5, CNNM4, PCM1, GTF2B, PRKCZ, TMEM139, BLCAP, BMERB1, CASP5, FAXDC2, APLP2, MCC, LRCH1, VEPH1, GNAI2, AACS, BTLA, CPSF4L, LCP2, SETD3, PTPRF, SLA2, AMMECR1L, RNF166, PPP2R5E, CLDN7, ZNRF2, BCAP29, CPEB3, TAF2, COXFA4L3, RND1, VTI1A, ANXA11, SGK1, ARHGEF16, PASK, TAGAP, ARID5B, NCK2, ASAP1, ADAM28, SLC51B, ACAD9, EPB41L4B, GDF6, TTC33, SKAP1, LRRC8D, SIPA1, AMBRA1, MCEMP1, PLXNC1, SLC16A5, MED12L, PRKAR1B, NCOA2, RARS2, TMEM101, BCAR3, STIM1, MUC12, COQ6, CTNNBIP1, IL18RAP, SORBS2, RAPGEFL1, PACS2, WSCD1, BTBD9, BABAM2, KDM1A, TCF7L2, ENTPD6, SIPA1L1, PTGDR2, RNGTT, GPR183, PRPF6, RTL6, BTBD19, TRAF7, CDKL1, SLC39A5, MYO1A, POLN, SNX32, PKDCC, FNBP1, EEF2K, RAB11FIP3, CLDN4, UBP1, NEDD4L, MR1, ZEB2, SMPD3, PCBD2, ACSS2, SCARF1, BAHD1, FHL3, CNDP2, DSCAML1, GXYLT2, DYM, NR1I2, RIN3, TOM1L2, GARS1, SLC43A3, CMAS, RNLS, SYNGAP1, PPP1R37, TMEM131, CAMKMT, TBC1D10C, AFG3L2, DAB2IP, NTMT1, PLEKHM2, KANK1, CDC42SE1, CD53, LRBA, DTX4, HNF4A, VWA3B, MYH9, ZCCHC14, RHOH, PPP6C, CYRIB, PLEKHG6, BASP1, UPF2, NUP214, LPCAT3, PPP3CC, ATP8B1, LLGL2, PNLIPRP1, CAPN2, NRXN2, DTNB, STARD7, DNAJC5, FOXO3, URI1, FBXO17, SND1, PROM1, AOX1, POFUT1, NR0B2, SLFN5, EPS15L1, TLR1, CBLL1, FXYD2, RER1, INPP4A, ARHGEF3, SRD5A3, STARD3, DDX31, EXT1, CUL3, SGMS1, SMURF1, SNX20, ZCCHC10, ACTN4, MUTYH, GPR17, EGFR, TTLL4, SPEG, WAC, PRKCE, DEPDC4, DOT1L, VPS37C, SH3RF2, SPRED2, TMCC3, IL21R, ZFHX3, PIK3R1, CCL25, MCTP2, PRDX5, ARHGAP25, MINDY3, ABL1, CD28, MACROH2A1, ARHGAP24, UBE2J2, UBASH3B, KSR1, GNB5, ACAA1, SLC44A1, ANKMY2, ST3GAL4, TOP1, SMAD1, COG7, STARD10, DGKQ, TBC1D22A, ELP6, PPP2R2D, RHBDL2, KRT8, USP12, KATNA1, EXOSC4, SHB, QTRT1, FMNL3, NMT2, IMPA2, NACC2, MAST2, CDK14, POMT2, SURF6, PLA2G4E, IGFALS, TMEM121B, PRR15L, GINS2, SSH2, CHLSN, ROR1, KAZN, DOCK8, FUCA1, COQ8A, ZC3H18, TTC27, NLRP1, NIN, GTF2F2, EPS8L2, KCNQ1, SACK1E, SH2D2A, SLC9D1, FAM13A, ALPK2, CNTNAP1, HNF4G, RAPGEF4, SIRAL1, KCNE3, SMARCA4, HLX, PGCKA1, IMMT, ARHGEF1, DAAM1, SCG5, FER1L6, ADAM23, MLLT3, SLCO2A1, RARRES1, PBX1, SF3A1, OXR1, BMP2, CD93, RASIP1, ZNF638, GMDS, TRAPPC9, EPS8L3, IL5RA, ATXN7L1, COL23A1, ARHGAP15, MAP2K2, NT5DC3, HIF3A, SLC38A1, SLC2A6, MECOM, AGPAT3, NOD2, TNS3, FADS2, PPFIA3, CLSTN2, TSPAN12, SACK1C, SDK1, TGFB1, UBL3, PAX6, TBC1D1, TRAF3, MICAL3, PLEKHO1, FN3K, ADPGK, ADSS1, RPRD1B, CSDE1, NOS1AP, HOXB2, GRSF1, MAPKAPK2, SLC12A6, CD58, SLC12A2, CELF1, RAB27A, PKP3, KATNIP, LGALS4, PRRG4, NLRP6, ACADS, CACNB4, B4GALT1, PGAP2, LRRFIP1, BACH2, WDR37, FAT3, SNAI1, RAB5A, PLA2G12B, KCNMA1, GAB1, BST2, RASGRP2, RNASE4, RUFY1, DAPP1, MEF2C, IL2RA, ZNF282, PPP1R14C, SYNE3, C12orf42, ASPH, GNA11, LFNG, SRC, PIAS2, SERPINF1, VSNL1, GDPD3, PAQR5, CMKLR1, RAB11FIP5, SCARB1, ITGA11, RGL1, SFN, PRDM8, TMEM50B, PRKAG2, RPTOR, UBR3, XPR1, RAC2, MPST, WDSUB1, CD4, PAK1, LY6G6C, SLC25A45, PALLD, PUF60, GPT, IGF1R, CCHCR1, CHRNA6, ACSF3, CHN2, URGCP, MX2, COL9A3, BRME1, ADAP1, ALDH3A2, MIDEAS, ALPL, TNFAIP2, IQSEC1, RCOR1, DNAH6, AKAP5, TC2N, CDON, CPEB4, ANKRD9, MAPKAP1, PIK3AP1, CAPN13, DNAJA4, RAI14, RPUSD4, SIPA1L3, ETS1, ZNF827, SELL, MFN2, HEG1, QSOX2, FURIN, LIMS2, TCF3, EPN2, TMEM164, GREB1, LMTK2, CHST6, EVL, TARBP1, CUBN, NHERF1, MB, CD48, SUMF1, BPHL, CLNS1A, CDH1, MTA3, PRKCH, FLNB, NACC1, PGM1, TST, MVK, QSOX1, ARHGEF7, ST8SIA4, CNOT1, EPHB3, MRPL1, GPR18, FBXW7, RAB11FIP4, PIP5K1B, FARP1, APOL3, CALHM2, GPR35, ARFGEF2, DGAT2, RXRA, CACNA1C, NAV1, DNAJC3, MICOS10, STK10, DGKD, SPHK2, RREB1, APPBP2, AP2A2, PHLDB1, MMRN1, TRPS1, OPA3, MS4A8, TPCN1, SLC4A2, VIL1, TP53INP1, GRK5, CRAT, SLC1A3, GRAMD2B, HK1, CLC, TRIM25, ZC3H12C, B3GNT2, MIX23, CRYM, LMO7, SNX18, SEMA4A, RAB17, KLHDC4, TP53BP1, SLC9A1, SLC19A3, RCC2, CCDC136, EAF2, RHPN2, NUBPL, SLC24A1, CA8, NRP1, MBOAT7, CTDSP1, CLRN3, ORAI2, LYRM7, ELMO3, R3HCC1L, GRAMD1C, TTC3, HDAC7, OSBPL7, TBCCD1, ZSWIM6, BAIAP2, CCDC88B, SORL1, G3BP2, RFTN1, FAM135A, SH3RF1, ELK3, PTPN22, DPH5, UCK2, ADCY9, CACNA2D3, COX7C, CYSLTR2, SLC9A3, RAMP1, SCNN1A, CPT1A, ELMO1, ERGIC1, TTC28, SPRY2, TMEM63A, MTUS1, ESR1, HSP90AA1, PEAK3, CPM, OVOL1, ABHD11, PIK3CG, HSD17B6, AVIL, DENND11, CPA6, ATG4D, CLTC, ZNF91, GOLM1, SSBP3, PPARGC1B, CTBP1, DSE, CA9, LSM2, B3GALNT1, RPS6KA1, SSX2IP, CAV1, SORCS1, PCSK7, ESPN, CREB5, TMEM87B, RET, PITPNM3, LEFTY1, ITPK1, USP2, CELF3, FGFR4, CLYBL, ANKRD44, PPP1R16A, EZR, IL1RN, PGM2, TTC16, FRY, COTL1, ARHGAP42, MYO18A, FOXP4, LIMA1, TRERF1, EPN1, SMAP2, SLC25A34, MAP2K6, COG5, AIFM2, DEPTOR, FZD6, SKI, CLNK, CELF2, SLC39A4, PPFIBP2, UBE4B, FIG4, IQGAP2, LRRC8C, MINK1, RASA3, TM9SF4, PUM1, MYO1E, GIMAP6, GRID2IP, RARB, ABHD12B, CAMTA1, AIFM3, GNGT2, CPT1C, ABAT, PTPRC, HPCAL1, GPX2, TPST2, DYSF, TAF4, ADD3, TRAT1, RHNO1, PITPNA, QKI, CAMKK2, ADAM12, GPR160, PGBD5, FOXA3, MBTPS1, FEZ2, SLC7A7, PARK7, ITGA6, LOXL4, CARD10, KEAP1, RASGRP4, FGFRL1, RBMS1, FLI1, AKAP9, HEATR5A, SAMSN1, PTAFR, FOXJ3, INPPL1, ALAD, SH2D3C, AGAP1, AKNA, NUDT5, FNTB, PTPRO, TAX1BP1, PEMT, GAS7, BICD1, SIK2, SLC11A2, PDE4DIP, RAB1A, GYPC, TFDP1, FBXO34, LARP1, AIM2, SCLT1, CTSE, ST3GAL5, CAPZB, CD82, NTRK1, SMCO4, RTF1, POU2AF2, RABAC1, SH3PXD2A, C19orf38, KDM2B, KDM4C, ARHGAP45, LIMK2, ZMIZ1, PRMT7, SMOX, PRDM10, XRCC3, XPNPEP1, AFF1, ZC3H4, MYO5A, ST6GAL1, IFFO1, RIMBP2, ZNF839, DUSP4, CASZ1, IQCB1, NDUFA6, INPP1, PLEKHA6, ARHGAP22, CGN, SLC25A20, PSTPIP1, TP73, MTF1, SYNM, SLC25A25, BSPRY, TMEM86B, CUX1, BLNK, ABLIM2, VPS13D, MCTP1, ARPC1B, PDIK1L, THRA, PCCA, APPL2, ARID1B, IVD, ECHS1, FMNL1, MAN2A1, SLC4A8, MAP7D1, DUSP2, POR, CMTM3, PFKFB2, SPPL3, GDA, SCARB2, RXFP4, CARS1, TSPAN3, ST3GAL2, ATP2C2, IL20RA, FOCAD, AGPAT5, PANK1, PIK3R5, FRAS1, GLTP, NHSL3, RNF121, FAT1, MAP3K13, RNF216, SDCBP2, ZNF710, MIB1, SFMBT1, RUNX1, DGLUCY, DHCR24, RNF213, TMED6, TMIGD1, GRB7, NIBAN1, TSPAN18, ATP2B1, RPS6KA2, NHLRC4, FAM76A, F2RL1, DOCK11, GLYATL3, TSPAN7, INAVA, TMEM242, GSS, BCL11B, B3GNT8, RNF157, TCN1, SERPINB5, TMCC2, RETREG1, CDYL, EXOC6, CARD11, ACLY, SLC35D2, XYLT1, DENND5A, SPINT2, WNK4, SLC6A19, XKR4, CDC50B, ATP6V0D1, CD69, TMEM108, MTSS1, PDK2, STEAP3, DIP2B, CCDC69, ITGB7, EXOSC7, BMP7, AK4, ANKRD36C, ZNF511, APBA2, TMEM204, TOLLIP, TCERG1, HNMT, KCNN3, EEFSEC, TAB2, STX19, SESN1, LRIG1, FCRL1, BCAS1, CUEDC1, FGD3, CAMK1D, GPATCH1, SOX17, RAB25, MAML2, ADARB1, TPP2, PREP, ASPG, SBNO2, DOCK5, CHDH, CERS6, MYO1D, GPD2, ITGB4, TMEM8B, MARVELD2, PIP4K2A, BACC1, DNAJC7, HK2, EXOSC10, CANT1, ACTR3C, CNOT8, CASP1, CHMP4B, IL16, TNRC18, PHLDB2, IQCK, CAPN9, TXLNB, SLC45A3, ABR, CCR4, TMED10, SCAP, ARNT, PARN, ERBB2, IL2RB, LPAR5, NCOA3, IFT54, ERLIN1, ZMYND11, TFF3, CACNA1A, EXD3, SLC67A2, ABCC11, IKZF1, HIVEP3, RAB8B, EXOC4, HIVEP2, NFYC, CCDC80, EHF, ENGASE, SCN8A, KLF7, C3orf52, ENTPD5, TAMALIN, TMCO4, DOCK7, SNX4, QNG1, GMFG, GATA6, COL4A2, TIAM1, ATP11A, BLK, CTBP2, BEND3, ST18, FYN, SOX5, ZNRF3, DAPK2, NUMA1, PLCG2, C1orf74, AFAP1L2, GALNT2, FOXP1, FAM3C, HIBADH, MLXIP, C1orf162, GSPT1, WIPF1, ARHGAP26, C21orf58, CDC42BPG, NHERF4, EPHA2, ARMC9, GLYCTK, SYTL3, ZDHHC7, VAPB, ALPI, TRAPPC4, CAPN8, CASP6, SEMA6A, HOXA10, ERI1, STK3, CCDC85C, ADAM19, RTN4RL2, CRACD, KIF26B, SLC7A1, MOGAT2, LIMK1, DENND2B, LPIN1, IL17RE, LYST, RALGAPA2, MACIR, CLCN3, CCL20, PTPRE, GPR15LG, CD248, MED24, PDE1B, AMOTL2, WNK2, FRMD4B, STK11, ARTN, ANXA4, TEX2, LDLRAD3, CGNL1, LY6E, MCU, ZC3H12D, ITPKA, STAMBP, DNAH17, SNED1, CAMK2D

Column: 13148_2023_1462_MOESM2_ESM.xlsx-B_DNAm_on_Gene-Unnamed_11
Caption: mucosal DNAm profiles shows a decrease in the proportion of epithelial cells (p < **2**)  Additional file 2. List of UC-specific epithelial DNA methylation signatures and pathways
Genes (1041): GMDS, FAT1, KRT8, CALHM2, CANT1, AIM2, DOT1L, ZNF511, PHLDB2, TPP2, FOXJ3, PRKCZ, MAML3, STARD7, SMCO4, PRMT7, ADCY9, CCDC136, CAPN13, FARP1, LDLRAD3, SH2D3C, KAZN, AVIL, TMIGD1, ADPGK, EXOC4, SHB, RNF166, LMTK2, CYTH4, ACTR3C, BEND3, HSD17B6, ETS1, GDF6, PPP3CC, CAPZB, TAMALIN, SIPA1, KANK1, ST6GAL1, KCNMA1, SOX17, ITPKA, DGAT2, SFN, SESN1, TBC1D22A, CREB5, ANKRD44, EXOSC7, ITGB7, IQCB1, SLC25A25, CUX1, PTPRF, RHBDL2, GPT, UBE4B, ADARB1, MIB1, LARP1, BAHD1, SRD5A3, KLF7, SUMF1, TNS3, EGFR, PRDX5, CCDC69, GRID2IP, ZFHX3, SEMA6A, MR1, CTSE, IMPA2, ANGEL2, MECOM, LYRM7, ARFGEF2, TNRC18, FLNB, GYPC, TMEM8B, CNDP2, LRRFIP1, C12orf42, SBNO2, PKP3, TMEM86B, HNMT, DNAJA4, NUP214, SIPA1L3, NHSL3, KLHL29, RAB11FIP4, BPHL, WSCD1, FEZ2, IL20RA, RPRD1B, CLTC, NUBPL, OSBPL7, COTL1, MCEMP1, KLHDC4, FXYD2, VIPR1, IQSEC1, PDIK1L, HPCAL1, SYNE3, FER1L6, PAPLN, NFATC1, SND1, FHL3, AMMECR1L, ADPRHL1, CPT1C, FRMD4B, PRKCH, DEPTOR, RPS6KA2, TST, CACNA2D3, SETD3, TXLNB, APPBP2, DGKD, TMEM139, CPEB3, PUF60, ENGASE, SMURF1, UBP1, WDSUB1, KEAP1, MYO18A, AMOTL2, BACH2, MICAL3, ZNF827, ABCC11, DENND5A, CLYBL, TMED10, PDE4DIP, ADAP1, ABL1, SH2D2A, AFG3L2, FGD3, ADAM19, INPPL1, CA8, FADS2, SERPINB5, TAX1BP1, WNK2, IL2RA, PTAFR, GRAMD2B, DDX31, SLC9A3, NEDD4L, AMBRA1, SCG5, RIMBP2, CD69, SCNN1A, INCA1, GRAMD1C, AIFM2, MAN2A1, RASGRP2, LIMK2, NRXN2, MAPKAPK2, MAP2K2, SMOX, VAPB, BSPRY, INPP1, UCK2, CPT1A, MYO1D, XPR1, MTUS1, UBL3, TTC28, BTBD9, MUTYH, GLYCTK, LY6E, CLC, TEX2, HEATR5A, CD248, ZEB2, GTF2F2, RBP2, SNED1, TTC16, RETREG1, NUDT5, CAMK2D, CLSTN2, EEFSEC, TAF2, NHEJ1, TBC1D10C, EPHB3, PLEKHO1, ADAM23, NMT2, PIK3CG, SLC25A34, PNLIPRP1, ST8SIA4, SH3RF1, TMEM63A, POMT2, ARHGEF10, ABLIM2, TOLLIP, AGAP1, NLRP6, HK1, CNTNAP1, FUCA1, PGCKA1, MYO1E, KYAT1, PTPRE, TOP1, GRK5, RAMP1, SLCO2A1, GAS7, TP73, SPINT1, PRKAR1B, MTSS1, RARB, RNF121, DNAJC5, SNX4, PLCG2, MICAL2, SLC35D2, ZMIZ1, RNF157, LRCH1, SMPD3, LLGL2, MAP7D1, CUEDC1, IL18RAP, SLC2A6, UBASH3B, ACSL5, RUNX1, ZC3H4, ITGB4, QKI, ATP2B1, OPA3, TPCN1, GDPD3, RCC2, SLC1A3, PIK3R1, DOCK7, FNTB, KDM1A, RPUSD4, FAM135A, GSPT1, BTLA, AFF1, CASP5, COQ6, PACS1, ASPG, GNB5, ORAI2, INPP5A, ASAP1, TRAPPC9, GALNT2, NOS1AP, CLDN4, MCTP2, DAPP1, EPHA2, PLXNC1, VTCN1, SIK2, MRPL1, RAI14, SPEG, LIMA1, IL2RB, CD28, SPNS3, ARHGAP15, NUAK2, SEMA4A, FAM3C, BACC1, WDR37, SF3A1, PPP1R16A, LGALS4, ASIC2, GPR17, IMMT, ADD3, COG5, SLC25A45, THRA, FGFR4, HOXB2, EPB41L4B, SCARB2, FGFRL1, MED12L, ACAA1, SYNGAP1, TFF3, TMCC2, STIM1, CMAS, DNAJC7, EXOSC10, TCF7L2, STAMBP, SLC25A20, TIAM1, NOS2, TCN1, MMRN1, MARVELD2, CD48, AFAP1L2, IL5RA, VIL1, STARD10, NR0B2, EHF, BRME1, PSTPIP1, TMEM51, PCCA, CAMK1D, RAB1A, ATP2C2, EEF2K, GINS2, SMARCD2, RND1, PAX6, SNX20, CDC42SE1, NUMA1, TMED6, ELMO3, CDC50B, PDE1B, ABHD12B, HIVEP3, AK4, EAF2, MIDEAS, LPAR5, ISX, DPH5, SDCBP2, PPP1R14C, TM9SF4, INPP4A, EVL, FRY, ST3GAL4, NRP1, FMNL1, RCOR1, STEAP3, PITPNA, TTC27, ST18, VSNL1, RAPGEF4, MAP4K4, APOL3, SLC67A2, ELMO1, SLC12A2, GSS, SHANK2, CMTM3, MAP3K13, SLC4A8, SYNM, MLXIP, HNF4A, PLEKHA6, SMAD1, CTBP1, GPR35, ELK3, ECHS1, SPINT2, ADAM12, CDON, ARHGEF1, RAPGEFL1, TMEM50B, ST3GAL5, RXRA, CPA6, EZR, SURF6, PPP1R37, MAP3K5, ANKMY2, DOCK11, DOCK8, MINDY3, SCLT1, SELL, TRAF3IP3, TMEM121B, MX2, RBMS1, ALDH3A2, MYO1A, ERGIC1, RTN4RL2, CARD10, SNX18, TRERF1, GAB1, SPHK2, VPS37C, INAVA, RGL1, ZCCHC14, RHNO1, CCDC85C, G3BP2, CNNM4, PTPN22, RNGTT, MCU, ESPN, TLR1, HIVEP2, ANKRD9, PREP, TAB2, KCNE3, MACIR, SIRAL1, SLC24A1, RPS6KA1, GPR15LG, SLC39A4, TSPAN12, PRR15L, PLA2G4E, NIN, TBC1D1, IQGAP2, PIP5K1B, TRAF3, PRRG4, ITGA6, SLC16A5, IFT140, BLNK, GNA11, CUBN, DAPK2, PAK1, CNOT1, IQCK, IKZF1, MACO1, IL16, GMFG, PIK3AP1, SLC38A1, DSE, ZNF638, PLA2G12B, ABHD11, LMO7, GTF2B, SYTL3, COQ8A, GNAI2, ROR1, ABR, CD84, NFYC, RER1, PARK7, PCSK7, UPF2, RHPN2, KDM2B, SH3PXD2A, SLC7A7, PTGDR2, IFT54, PANK1, ARTN, CELF1, B3GNT2, PRDM8, ALPI, CTBP2, ZNF91, MCTP1, ACSS2, FURIN, MAP2K6, FOXP4, PUM1, DNAH6, TARBP1, SSBP3, B3GNT8, SSH2, QSOX2, PPARGC1B, MINK1, NHLRC4, ZMYND11, AOX1, OXR1, FIG4, SCN8A, NTMT1, KATNA1, CRYM, CARD11, FAM76A, ITGA11, PCM1, PRDM10, QSOX1, COX7C, CCN4, TP53INP1, SNAI1, ATG4D, FMNL3, UBAC2, FAT3, CDYL, TMEM164, BCL11B, RARRES1, RASA3, AACS, CD4, ACLY, LRRC8C, CPSF4L, ACSF3, SH3YL1, MTA3, RHOH, GIMAP6, CACNA1A, C1orf162, DEPDC4, DTNB, ANXA4, RUFY1, ARHGAP24, URGCP, BMERB1, CARS1, PBX1, SH2B1, STARD3, CDKL1, PFKFB2, AKAP9, CUL3, FAAH, SLC11A2, ARNT, TMEM156, QNG1, CHST6, ERBB2, LEFTY1, EXOC6, FYN, ELP6, GATA6, LYST, NCOA2, TSPAN18, ERI1, PITPNM3, CCDC88B, F2RL1, SLC51B, CPEB4, TNFAIP8, BICD1, STK17B, SLC6A19, NIBAN1, BAIAP2, FNBP1, NT5DC3, TRPS1, VEPH1, R3HCC1L, IGFALS, MAST2, ATP11A, MFN2, SPPL3, KCNQ1, CBLL1, KIF26B, LRIG3, PROM1, B3GALNT1, RAB11FIP3, ACADS, GREB1, SLC19A3, CHMP4B, PGAP2, BMP7, PALLD, RTF1, IVD, CCL25, PLEKHM2, TRAF7, EPS8L3, ARHGEF16, NHERF1, ARHGAP45, GRB7, RASIP1, CAMTA1, SLC7A1, MPST, BLCAP, DNAJC3, ADAM28, CELF2, AQP8, NAV1, PPFIA3, ARHGAP25, ANXA11, C1orf74, SIPA1L1, CTDSP1, SPIDR, MEF2C, SLC12A6, LIMS2, PHLDB1, TMEM242, GPD2, NCK2, RAB17, FAXDC2, XYLT1, TCERG1, RNASE4, LRBA, COL4A2, PRKCE, OVOL1, TRIM25, EXOSC4, CD82, FBXO17, CRACD, WNK4, XKR4, CERS6, RNLS, LPCAT3, QTRT1, RARS2, CMKLR1, DOCK5, ENTPD5, SLC9D1, IL1RN, EXD3, PIAS2, LFNG, EPS15L1, LSM2, CAMKMT, AKNA, GXYLT2, GPR160, NTRK1, KCNN3, ZDHHC7, ZNF710, EXT1, ARHGAP22, GRAMD2A, SH3RF2, TTLL4, CDH1, CD93, DAAM1, ZNF282, HNF4G, PLEKHG6, NLRP1, TMCC3, SACK1C, STK10, UBE2J2, RFTN1, PARN, ZCCHC10, TPST2, MB, SPRED2, GLTP, DNAH17, CLCN3, CLNK, NDUFA6, HIBADH, CAV1, TCF3, CA9, PEMT, C21orf58, NACC1, DENND11, CD58, HK2, AGPAT5, RAB27A, CGNL1, BCAP29, TRAT1, SGMS1, ESR1, AIFM3, ZNRF2, TMCO4, SLC44A1, CAPN2, GARS1, DHCR24, NUDC, GRSF1, FLI1, CCL20, LCP2, ALPK2, PRPF6, TMEM87B, RABAC1, ACAD9, RIN3, C19orf38, EPN1, FRAS1, ALAD, SMARCA4, BCAR3, COG7, TMEM131, CACNB4, PRKAG2, TTC3, ST3GAL2, ENTPD6, SRC, CHST15, DENND2B, GPR18, MACROH2A1, SLC4A2, FBXO34, BTBD19, RAB25, RNF216, MVK, C3orf52, MLLT3, BIK, CD53, CCHCR1, TMEM204, SLA2, CLNS1A, TBCCD1, CHLSN, SGK1, ARHGEF3, IGF1R, GLYATL3, PASK, SSX2IP, PPP6C, ZC3H12C, SPRY2, RAC2, USP2, PAQR5, BCAS1, TP53BP1, HLX, APPL2, HEG1, PPP2R5E, DEGS2, CRAT, ATXN7L1, GNGT2, VTI1A, DTX4, MUC12, MYO5A, PTPRO, MS4A8, DUSP2, AP2A2, IL21R, ADSS1, TRAPPC4, XRCC3, VPS13D, MTF1, EPN2, USP12, HDAC7, RXFP4, POU2AF2, CPM, ETV6, ERLIN1, SKI, GPATCH1, PPP2R2D, CCDC80, SORL1, CGN, AKAP5, ARPC1B, MYH9, BABAM2, BLK, TGFB1, GDA, IL17RE, ATP6V0D1, CTNNBIP1, HOXA10, RAB8B, ALPL, MED24, POLN, HIF3A, BASP1, RAB5A, RALGAPA2, SFMBT1, MICOS10, PCBD2, CLRN3, VWA3B, CELF3, NACC2, APBA2, DYM, SMAP2, URI1, DYSF, STK3, FBXW7, ZC3H12D, HSP90AA1, DIP2B, TAGAP, FOXP1, SDK1, PPFIBP2, CASZ1, ACTN4, SLFN5, ASPH, ARMC9, FZD6, XPNPEP1, TMEM101, ARID1B, RREB1, CACNA1C, COL23A1, PDK2, LRRC8D, LIMK1, RET, SLC9A1, FAM13A, PIK3R5, CLDN7, SKAP1, FOCAD, DGLUCY, MAPKAP1, ANKRD36C, TC2N, GPX2, CASP6, DGKQ, BST2, CSDE1, TTC33, CCR4, SAMSN1, NOD2, CAPN9, STK11, CDC42BPG, TFDP1, UBR3, SERPINF1, SLC45A3, PPP1R16B, TSPAN3, MGLL, KSR1, RTL6, TNFAIP2, ARHGAP42, STX19, TMEM108, DUSP4, ZC3H18, SORCS1, SCAP, DSCAML1, RASGRP4, LRIG1, ARHGEF7, NR1I2, MCC, CDK14, GPR183, SCARF1, CNOT8, SORBS2, PACS2, RAB11FIP5, ZNF395, CD7, SLC39A5, KATNIP, MAML2, LPIN1, POR, CASP1, ZNF839, ABAT, MOGAT2, KDM4C, ZNRF3, MIX23, PKDCC, PIP4K2A, PTPRC, DAB2IP, CYRIB, CAMKK2, MBOAT7, FN3K, CYSLTR2, CHDH, ITPK1, B4GALT1, APLP2, RNF213, WAC, DYNC1LI2, RPTOR, SCARB1, BMP2, SOX5, CHRNA6, AGPAT3, GOLM1, CAPN8, ARID5B, ATP8B1, NCOA3, NHERF4, PGBD5, EPS8L2, TSPAN7, COL9A3, TAF4, FOXA3, SLC43A3, LOXL4, PGM1, PEAK3, MBTPS1, ZSWIM6, FCRL1, WIPF1, POFUT1, TOM1L2, LY6G6C, SNX32, IFFO1, FOXO3, ARHGAP26, PGM2, COXFA4L3, SACK1E

Column: 13148_2023_1462_MOESM2_ESM.xlsx-C_Gene_on_UC-Unnamed_7
Caption: mucosal DNAm profiles shows a decrease in the proportion of epithelial cells (p < **2**)  Additional file 2. List of UC-specific epithelial DNA methylation signatures and pathways
Genes (880): ARHGAP22, URGCP, XRCC3, PACS1, MTA3, CASP5, NLRP6, SPINT1, NDUFA6, VWA3B, RNLS, EXT1, EXOSC10, SMPD3, LIMK2, GATA6, QSOX2, MUTYH, RND1, ANXA11, NCK2, SLC9D1, PLA2G4E, ZEB2, SPRED2, ATG4D, SSH2, WIPF1, PGBD5, SSBP3, VPS37C, RIN3, PTPRC, NRP1, BLNK, GOLM1, CALHM2, PGCKA1, PTPRE, NIBAN1, KIF26B, DOCK8, LIMK1, ZMYND11, PIP4K2A, DPH5, WNK2, ETS1, ZDHHC7, G3BP2, PRMT7, SMURF1, C1orf74, PIAS2, ADAM19, TAF2, ADAM12, MS4A8, SLC35D2, ARHGEF1, SLC9A3, FZD6, ACADS, PKDCC, ARHGAP45, LY6E, ECHS1, ABCC11, NUMA1, CNOT1, LEFTY1, BMP2, PLEKHM2, MAPKAP1, TRPS1, LPIN1, SMARCD2, BST2, RAC2, STK3, DNAJC3, SOX5, NHLRC4, CCDC69, INPP1, ASAP1, PPP2R5E, OVOL1, ERGIC1, TRAPPC4, SIPA1L3, CLYBL, NTRK1, ADSS1, GRAMD2A, ORAI2, CPT1C, SLC6A19, PIK3AP1, CNTNAP1, ARPC1B, GMFG, CLDN7, CHST15, CPEB3, AK4, ADCY9, SLC12A2, SORL1, LGALS4, LFNG, MOGAT2, ACSS2, TTC16, SIPA1, SCNN1A, TTLL4, DYSF, C21orf58, COTL1, PARN, IL5RA, LY6G6C, SBNO2, FRY, SLC43A3, ST18, FOXA3, ATP11A, ACAA1, CD82, SPEG, ZNF638, CGN, CUBN, TMEM139, RNF121, RAB17, RPUSD4, DAPP1, CCDC80, KSR1, DGKD, SMOX, ANGEL2, CLTC, POR, PPFIA3, DENND2B, SH3RF2, CACNA2D3, SLC67A2, PTPRO, TAGAP, DOCK11, AKAP9, KCNQ1, NLRP1, RETREG1, TOLLIP, MINK1, HNF4A, MAP7D1, RTF1, PRDX5, SLC1A3, LYST, SHB, ANKRD36C, GPATCH1, FAM3C, VIL1, CREB5, GRAMD2B, TMEM101, CMKLR1, GLYATL3, GPR183, ENGASE, BTLA, RASA3, RFTN1, TP53INP1, VTCN1, SLC39A4, CD48, CRAT, PRKAR1B, EPHA2, APLP2, PDK2, SPHK2, CPM, SNAI1, HK2, OXR1, ZC3H12D, GAB1, APPL2, PIK3R5, ZSWIM6, BACC1, KCNN3, SCN8A, RAB11FIP4, MICAL2, NACC2, NMT2, CD28, IL20RA, SPIDR, WDSUB1, TSPAN7, ASIC2, TCERG1, MVK, SORCS1, MMRN1, KAZN, MCTP1, RARB, BCAR3, SLC51B, USP2, NR1I2, AKAP5, SMAD1, PPFIBP2, CLNS1A, HLX, LPCAT3, C1orf162, FN3K, MYO1D, ITPK1, FOXP4, CD4, TXLNB, CYTH4, AGPAT5, CCL20, RAB27A, MAP3K13, ITGA11, TBC1D22A, MED24, CDK14, BPHL, STK10, GRAMD1C, RAB25, SUMF1, CNOT8, TRERF1, TBC1D1, SLC4A2, PAK1, ZNRF2, FARP1, SCARB2, NCOA2, PIK3CG, SKI, PLEKHG6, TNS3, MAP4K4, R3HCC1L, OSBPL7, CCL25, SCG5, RNF213, STAMBP, TOP1, KRT8, CAMKMT, IFFO1, PNLIPRP1, RHOH, RCOR1, CLCN3, SLC4A8, LPAR5, ELMO1, GNB5, TTC3, CPA6, DENND11, SMAP2, PALLD, AVIL, BCAS1, RIMBP2, BLCAP, NAV1, FAAH, NUP214, DEPTOR, ZCCHC10, PPP1R37, PITPNM3, GPX2, CPEB4, SNX20, SLC12A6, TP53BP1, TMEM86B, IQGAP2, TTC28, CCR4, SRC, RPRD1B, ARHGEF16, PRRG4, CAPN13, UBAC2, STEAP3, TMEM121B, SLC25A45, ZFHX3, FNTB, KLF7, GXYLT2, BIK, CCDC136, NEDD4L, RAPGEFL1, RPS6KA2, HIVEP2, PTPN22, POFUT1, CBLL1, SYNGAP1, MBOAT7, PIP5K1B, ERI1, UCK2, HIVEP3, PTPRF, DNAJA4, PDE1B, ARHGEF3, ESR1, PPP1R14C, CYRIB, AOX1, ALAD, XPR1, SRD5A3, ANKRD44, PLEKHA6, TARBP1, SEMA4A, ABHD12B, SH3YL1, MFN2, POMT2, TPP2, SLC25A20, ASPG, ELK3, FOXP1, CLRN3, IVD, MACIR, LIMS2, DNAH6, EXOSC7, LIMA1, ENTPD5, PANK1, GMDS, TMEM87B, PAX6, PPP1R16B, MPST, EPS8L2, PLEKHO1, EPN1, TMCC2, LRIG1, LLGL2, APOL3, OPA3, ARID5B, GRK5, TIAM1, GYPC, GRB7, NTMT1, BTBD9, EPS15L1, DEGS2, TSPAN12, SH3RF1, PCCA, DSCAML1, SIK2, VAPB, TFF3, CAMK2D, RBMS1, GPD2, BTBD19, ST8SIA4, FEZ2, CASP1, AGAP1, PPP3CC, DGKQ, SIPA1L1, ITGB4, CD93, COL23A1, ADAM28, AIM2, ATP6V0D1, ABAT, ABHD11, TGFB1, ZNRF3, KEAP1, PRR15L, NFYC, FADS2, RNGTT, RASIP1, TST, CACNA1C, KLHDC4, RNF166, MLXIP, COXFA4L3, MYO1A, GRSF1, PHLDB2, PGAP2, BRME1, NOS1AP, F2RL1, TBC1D10C, PDE4DIP, SLC25A34, C19orf38, MICAL3, GNAI2, ADD3, PASK, IL18RAP, ADAP1, SLC16A5, SCLT1, CDYL, EHF, MECOM, APBA2, MGLL, WNK4, HEATR5A, PEAK3, PGM1, TPCN1, MX2, XYLT1, RARS2, ATP8B1, SLC2A6, PLXNC1, ESPN, CPT1A, CHRNA6, MAP2K2, SEMA6A, SCARB1, IGF1R, EXOC6, BACH2, SH2D3C, ELMO3, TAX1BP1, CTDSP1, ALPK2, CD7, PLA2G12B, ZNF839, ACAD9, PAQR5, TNFAIP8, DTX4, ITGA6, RAB11FIP3, ADPGK, TAB2, GPR17, CAMTA1, STIM1, GNGT2, IL17RE, ARHGEF10, IL21R, TP73, TMEM51, ABL1, HSD17B6, TAMALIN, DUSP2, ASPH, BLK, LRRFIP1, CDC42SE1, TRAF7, TMEM50B, FER1L6, LARP1, KCNE3, FGD3, IQCB1, RASGRP2, PRKCE, RNF157, VEPH1, SERPINF1, MLLT3, NOS2, COQ8A, FXYD2, DEPDC4, CARS1, PRKCH, CDH1, CACNB4, SLC9A1, NUAK2, FNBP1, FBXO17, WSCD1, UBASH3B, NHSL3, HOXB2, FMNL1, CHN2, ZC3H12C, C12orf42, FLI1, CELF2, CAPN2, GAS7, SCARF1, IQCK, DSE, SKAP1, POLN, PRKCZ, ITPKA, EPB41L4B, SLFN5, BICD1, TLR1, GNA11, POU2AF2, TMED6, PTAFR, ATP2C2, ZCCHC14, ARHGAP15, PCBD2, CMAS, ZC3H18, FUCA1, ARMC9, CUL3, TRAF3IP3, PHLDB1, ALDH3A2, CARD11, FOXO3, ZNF395, PFKFB2, ADPRHL1, TMEM164, B3GNT2, ISX, MYO5A, SDK1, GIMAP6, STK11, TNFAIP2, GARS1, PRKAG2, TMEM108, CLDN4, SAMSN1, GALNT2, DNAH17, CHDH, SLC45A3, IQSEC1, TCN1, BEND3, TOM1L2, UBE2J2, CAPN8, ANXA4, CDC50B, LOXL4, INPP4A, COL4A2, CRACD, SGMS1, EAF2, CTBP2, PPARGC1B, SLC39A5, RASGRP4, MAP3K5, CHMP4B, CASP6, MACO1, BAIAP2, MARVELD2, GPR160, RXFP4, PLCG2, ERLIN1, CAV1, SESN1, CUX1, TCF3, KDM2B, SPINT2, PACS2, CAMK1D, AMOTL2, TMEM131, SMCO4, EEF2K, ALPL, STK17B, DTNB, ST3GAL2, IL1RN, ACTN4, RHBDL2, HOXA10, B3GNT8, MR1, AMBRA1, PAPLN, MED12L, ABLIM2, DOT1L, FBXW7, CDON, ZNF282, ANKRD9, ARHGAP26, ITGB7, SOX17, KLHL29, STARD7, SURF6, INPP5A, FOXJ3, SORBS2, PBX1, ALPI, SLC44A1, MAPKAPK2, RPS6KA1, SNX4, RAPGEF4, B3GALNT1, NIN, CDC42BPG, LDLRAD3, SHANK2, ETV6, MIB1, HK1, FHL3, HNF4G, LYRM7, TEX2, LRIG3, IL2RB, ADAM23, MCEMP1, C3orf52, MB, IFT140, CAPN9, COL9A3, AP2A2, PUF60, CERS6, DUSP4, KATNIP, RGL1, BASP1, CD53, COX7C, RAI14, UBP1, GREB1, NFATC1, SPPL3, SIRAL1, INAVA, DAB2IP, KYAT1, CCDC88B, MBTPS1, AKNA, SLC7A7, URI1, CCN4, RBP2, CD248, PPP6C, IL16, INPPL1, TPST2, ACLY, TRAT1, CA9, LRRC8C, RTL6, CELF1, CYSLTR2, USP12, CMTM3, NHERF1, B4GALT1, STARD3, MEF2C, TMIGD1, GPR35, FAM13A, SYTL3, NT5DC3, TRAF3, TMEM204, DNAJC5, BCAP29, DENND5A, BAHD1, TMEM8B, AACS, PSTPIP1, CAMKK2, HNMT, GPR18, TTC33, VIPR1, PRPF6, APPBP2, QKI, SNX18, COQ6, SLC19A3, SPRY2, TSPAN3, VSNL1, FGFRL1, TMEM63A, SH2D2A, RAB8B, FRAS1, AIFM3, RTN4RL2, CSDE1, CD69, ENTPD6, SNED1, SERPINB5, SCAP, SLCO2A1, HIBADH, RNF216, IKZF1, SDCBP2, HEG1, RET, AFG3L2, STARD10, CDKL1, ARHGAP25, ABR, ANKMY2, ERBB2, SPNS3, CA8, RAB11FIP5, QNG1, SELL, MIDEAS, ATP2B1, ARHGAP42, TC2N, BMP7, FURIN, BMERB1, MINDY3, CELF3, CCDC85C, LRCH1, PUM1, LMTK2, AFAP1L2, RXRA, LCP2, AQP8, TMEM242, GLTP, NOD2, SLA2, DAAM1, CD84, EGFR, IMPA2, NCOA3, MAST2, BCL11B, SFMBT1, CHST6, ACSL5, KCNMA1, GSS, ADARB1, FAXDC2, MAML3, FBXO34, PGM2, NRXN2, ZNF91, LRBA, ST3GAL5, ARHGAP24, MCC, ZNF710, IMMT, CLC, HDAC7, FMNL3, TMEM156, MCU, CLNK, PCSK7, TMCO4, TBCCD1, FYN, STX19, FCRL1, PRDM8, SACK1C, PREP, SGK1, SLC7A1, LMO7, EPN2, RUNX1, PIK3R1, TSPAN18, CNNM4, NHERF4, EXOC4, UBL3, SND1, AGPAT3, PDIK1L, EVL, CANT1, TMCC3, SETD3, MAML2, LRRC8D, THRA, IL2RA, ARHGEF7, MICOS10, NUBPL

Column: 13148_2023_1462_MOESM2_ESM.xlsx-F_DisGeNET_Gene-Disease_Sum-Gene; 13148_2023_1462_MOESM2_ESM.xlsx-F_DisGeNET_Gene-Disease_Sum-Gene_id; 13148_2023_1462_MOESM2_ESM.xlsx-G_DisGeNET_Gene-Disease_Evi-Gene; 13148_2023_1462_MOESM2_ESM.xlsx-G_DisGeNET_Gene-Disease_Evi-Unnamed_3
Caption: mucosal DNAm profiles shows a decrease in the proportion of epithelial cells (p < **2**)  Additional file 2. List of UC-specific epithelial DNA methylation signatures and pathways
Genes (99): TAGAP, PLCG2, CLDN4, MGLL, KRT8, EGFR, PTPN22, TAX1BP1, SMOX, ARHGEF7, NR1I2, SNX20, CAMKMT, GPR35, CLDN7, VIPR1, FOXO3, HNF4A, PSTPIP1, CCL25, UBAC2, PIK3CG, TFF3, ALPI, TRAF3, PREP, GPR183, MARVELD2, IL16, SRC, BMP7, INAVA, BAHD1, TP73, IKZF1, CGN, FAAH, DOCK11, ARHGAP24, FNBP1, SGK1, KCNMA1, GPR18, TLR1, CCL20, TOLLIP, HDAC7, STK11, CDH1, TGFB1, NCOA3, MUTYH, MAP2K2, RTF1, BACH2, SLC9A3, NOD2, ETS1, PIK3R1, SERPINF1, GPX2, MR1, SFMBT1, NOS2, KYAT1, CD28, HNMT, USP12, MAML2, CCDC88B, PTPRC, DPH5, IL18RAP, IL1RN, AQP8, CHST15, SELL, ERBB2, SLC25A20, MIB1, NTRK1, KEAP1, PAK1, XRCC3, SBNO2, KSR1, NFATC1, IGF1R, IL2RA, GAS7, SLC9A1, CPEB4, CASP1, MBTPS1, HNF4G, ELMO1, LGALS4, F2RL1, ESR1
